Paper: PMC5075275
Gene lists read by software from the paper's tables and supplementary files (Rummagene). Names were converted to human gene symbols, whatever the organism studied; row order is not kept.

Column: v1.xml-Table_2-Unnamed_0
Genes (27): CCL2 CCL27 CCL5 CCL7 CSF1 CSF2 CSF3 CXCL1 CXCL8 CXCL9 HGF IL10 IL13 IL16 IL17A IL18 IL2 IL3 IL4 IL5 IL6 IL7 IL9 KITLG MIF TNFSF10 VEGFA
